Source: Rummagene, which extracts columns of genes from supplementary tables. Genes are given as human symbols even where the study used another organism, and not in the table's order.

Genes (27): ABCD2 ACTN4 ALDOC ANXA1 ANXA5 C6orf58 CALU CLIC1 DNMT1 EEF2 FABP5 GSTP1 HNRNPK HSPA5 LDHAL6B PGK1 PHB2 PLEC PPIA PRDX1 PURA RAP1A RBMS1 SSBP1 TKFC TRAP1 TRIM3
Column: mmc3.xlsx-Protein-Unnamed_1
Caption: silver staining results, and significantly, TKFC had a relative abundance of 47.14% (Figures 4B; **Table S3**)  Table S3. Protein MS of circSOBP pulldown, related to STAR Methods and Figures 4 and S4

Paper: PMC10520879
